Paper: PMC6497041
Gene lists read by software from the paper's tables and supplementary files (Rummagene). Names were converted to human gene symbols, whatever the organism studied; row order is not kept.

Column: peerj-07-6694-s002.xlsx-ceRNA-mRNA
Caption: the network contained 107 interactions, and included 5 lncRNAs, 20 mRNAs, and 34 miRNAs (**Table S2**)  Table S2. Interactions of the ceRNA network inLUAD  Click here for additional data file
Genes (15): CFAP65, FOXF1, MYZAP, LIMS2, EPAS1, AGER, HSPA12B, SOX21, SNTN, PRX, CDH5, RSPH4A, EDNRB, ROBO4, STOML3
